Paper: PMC5576382
Gene lists read by software from the paper's tables and supplementary files (Rummagene). Names were converted to human gene symbols, whatever the organism studied; row order is not kept.

Column: 13073_2017_Article_466.nxml--Gene
Caption: but not for blood cell counts. We identified 82 genome-wide significant CpGs (p < **1**)  List of 82 PD-associated CpGs in blood-based analyses with blood cell composition adjustmentLARS2ABCB9C1orf200C3orf21RUNX3LAMA3CD247AZU1TMEM63AITGA5CCDC57EPHA2LOC284276WDR1PMEPA1SORL1FXYD1LGALS12RARAGNG7TXKCSF3DOCK9CHI3L1CHSY1IKBKGFAM53BFOXK1MGEA5EIF4G1CBX2ITPK1RFXANKAMPD3PORPLEKDLEU2UNGCARS2DCAF4L1PRKCHCLEC2DRNF14SNX22CLSTN1DGKAGLRX2CTSDFBXO6RAPSNCBLEXOC1GRB10LHFPL5ZNF438SLFN5TYROBPGFI1CALM2SSBP3SLFN13MIR1977
Genes (58): ABCB9, AMPD3, AZU1, CALM2, CARS2, CBL, CBX2, CCDC57, CD247, CHI3L1, CHSY1, CLEC2D, CLSTN1, CSF3, CTSD, DCAF4L1, DGKA, DOCK9, EIF4G1, EPHA2, EXOC1, FAM53B, FBXO6, FOXK1, FXYD1, GFI1, GLRX2, GNG7, GRB10, IKBKG, ITGA5, ITPK1, LAMA3, LARS2, LGALS12, LHFPL5, OGA, PLEK, PMEPA1, POR, PRKCH, RAPSN, RARA, RFXANK, RNF14, RUNX3, SLFN13, SLFN5, SNX22, SORL1, SSBP3, TMEM63A, TXK, TYROBP, UNG, WDR1, XXYLT1, ZNF438
